Paper: PMC8873787 (part 2 of 2)
Gene lists read by software from the paper's tables and supplementary files (Rummagene). Names were converted to human gene symbols, whatever the organism studied; row order is not kept.

Column: Table2.XLSX-Additional_File_Table_S2_50_Hal-Unnamed_28
Caption: Click here for additional data file
Genes (200): FAM120A RUVBL2 MCM2 HPRT1 RANBP1 IARS1 RPL6 EIF2S2 XPO1 IFRD1 DUT CSTF2 EXOSC7 RAD23B HNRNPA3 CCT5 TARDBP DHX15 HSP90AB1 CCT3 PA2G4 MRPS18B POLD2 SF3B3 PRDX3 SNRPD1 SNRPD3 PSMD14 MRPL23 PSMD3 CDC45 TOMM70 PCNA DDX21 UBE2E1 ILF2 EEF1B2 BUB3 MYC CBX3 PPM1G SRSF2 RPS6 PSMB3 SMARCC1 RSL1D1 SLC25A3 H2AZ1 RPS10 HDGF PSMB2 EIF3B ERH ABCE1 PABPC4 CNBP RPS2 GLO1 VBP1 ACP1 LSM7 SRSF7 RPL14 POLE3 DDX18 G3BP1 EIF2S1 RNPS1 PSMA2 NAP1L1 MCM6 HNRNPD TUFM HNRNPA2B1 PABPC1 RPL18 PSMC6 RPL22 GOT2 XPOT IMPDH2 PRPF31 NME1 DEK CTPS1 MCM7 TRA2B SF3A1 TYMS UBA2 ORC2 SRPK1 CDC20 EIF3J VDAC1 PSMA1 CYC1 SNRPD2 LSM2 LDHA APEX1 RRP9 RFC4 TFDP1 PTGES3 RRM1 HSPE1 PSMA6 CANX EIF4A1 SNRPB2 MCM5 SYNCRIP CCT4 PSMD1 CAD RPS5 CLNS1A COPS5 RPS3 SNRPA1 FBL SSB USP1 PPIA HDAC2 NOLC1 NPM1 U2AF1 EIF4G2 PCBP1 EIF1AX TCP1 UBE2L3 NDUFAB1 PSMA4 PSMD8 KARS1 PSMD7 HNRNPR C1QBP MRPL9 GNL3 RPL34 NCBP2 CDK4 AIMP2 SSBP1 HNRNPU HSPD1 CCT7 EIF4E EPRS1 YWHAE SNRPG TRIM28 SNRPA CCNA2 PWP1 SRSF1 CDK2 ETF1 SRSF3 KPNB1 HNRNPC PRDX4 MAD2L1 NCBP1 XRCC6 HDDC2 PGK1 COX5A CCT2 PHB2 ODC1 SRM EIF3D CUL1 TXNL4A PHB1 RPLP0 AP3S1 VDAC3 STARD7 RACK1 SET NHP2 RAN GSPT1 KPNA2 PRPS2 EIF4H YWHAQ NOP56 HNRNPA1 PSMA7 PSMC4 MCM4 SERBP1 NOP16

Column: Table2.XLSX-Additional_File_Table_S2_50_Hal-Unnamed_29
Caption: Click here for additional data file
Genes (58): FASTKD4 NOC4L MCM4 IMP4 DUSP2 HSPE1 UTP20 DDX18 NPM1 DCTPP1 UNG SRM TCOF1 BYSL HSPD1 EXOSC5 PUS1 WDR74 PPAN PES1 PLK4 SLC19A1 PA2G4 RABEPK CBX3 GNL3 LAS1L MCM5 HK2 FARSA SORD MPHOSPH10 NOP56 SLC29A2 PLK1 PPRC1 NOP16 PHB1 MRTO4 PRMT3 TMEM97 TFB2M NDUFAF4 SUPV3L1 IPO4 CDK4 RRP12 NOP2 WDR43 MYBBP1A MAP3K6 RCL1 GRWD1 MYC NIP7 NOLC1 RRP9 AIMP2

Column: Table2.XLSX-Additional_File_Table_S2_50_Hal-Unnamed_30
Caption: Click here for additional data file
Genes (200): CAPG P3H1 RHOB ITGA5 ITGB3 CRLF1 IGFBP2 MAGEE1 SERPINH1 TPM2 LAMC1 MSX1 FN1 CCN2 EFEMP2 COPA IGFBP4 COL6A3 PMP22 MEST CALD1 MMP14 PCOLCE PDLIM4 FZD8 COL4A1 COMP FLNA MCM7 IL32 LRRC15 VCAN COL4A2 BASP1 SNAI2 DPYSL3 WIPF1 DKK1 PFN2 LAMC2 COL1A2 ITGAV DAB2 LGALS1 ITGB5 IGFBP3 APLP1 VEGFC MYLK GLIPR1 NOTCH2 LAMA1 TGFBI TPM1 NTM IL15 PRRX1 OXTR SLIT2 EDIL3 BDNF COL8A2 PTHLH NNMT VCAM1 FAS SLIT3 WNT5A GREM1 LOXL2 ANPEP NT5E CDH11 COLGALT1 GJA1 PLOD1 FBN2 CXCL6 COL12A1 TIMP3 INHBA SGCG SGCD TGM2 LOX ECM1 SERPINE1 COL1A1 COL7A1 MXRA5 COL5A3 CADM1 COL5A1 VEGFA LAMA3 CD44 HTRA1 NID2 COL11A1 FBLN2 GAS1 POSTN CXCL1 AREG PVR PLOD3 FMOD CXCL12 QSOX1 PPIB SCG2 LRP1 COL6A2 CXCL8 ITGB1 SNTB1 MYL9 PLOD2 TNFAIP3 EMP3 DCN SERPINE2 FBN1 TFPI2 LOXL1 SFRP1 COL3A1 PMEPA1 SAT1 FERMT2 SGCB GADD45A FUCA1 TAGLN SLC6A8 SDC1 ELN FSTL3 ITGA2 CD59 TNC COL16A1 SPOCK1 THBS1 LAMA2 SPARC ID2 FGF2 LUM SDC4 CDH6 TGFBR3 GPX7 ENO2 MATN2 MMP3 SPP1 RGS4 CALU GPC1 GADD45B BMP1 FBLN5 PRSS2 CCN1 TPM4 TIMP1 FOXC2 GEM FSTL1 THY1 BGN PLAUR PTX3 CTHRC1 CDH2 MMP1 ABI3BP TNFRSF12A IL6 DST MMP2 PDGFRB SFRP4 ECM2 CAP2 TGFB1 JUN FAP ACTA2 MATN3 MGP VIM COL5A2 FBLN1 MFAP5 THBS2 PCOLCE2 TNFRSF11B ADAM12

Column: Table2.XLSX-Additional_File_Table_S2_50_Hal-Unnamed_31
Caption: Click here for additional data file
Genes (200): IL1R1 PIK3R5 MSR1 IFNGR2 ICAM4 CD14 IL2RB ABI1 CXCL6 LCP2 TAPBP CXCL11 SLC7A2 NPFFR2 ADORA2B MXD1 RNF144B AQP9 IL10RA PROK2 STAB1 RELA VIP HAS2 HBEGF LAMP3 LTA FPR1 CD82 CSF3 RAF1 TPBG MEFV CSF3R RIPK2 ADRM1 AXL RGS1 RHOG PTPRE TLR2 CD55 SLC28A2 C5AR1 EREG CX3CL1 CXCR6 PSEN1 ITGA5 TNFSF10 BTG2 IL4R ICAM1 CYBB EMP3 TNFAIP6 TNFRSF1B GPR183 MARCO ACVR1B CXCL10 SCN1B CCL5 GNAI3 DCBLD2 IFNAR1 ITGB3 KCNMB2 CMKLR1 GP1BA SLAMF1 FFAR2 SLC1A2 SELE INHBA GPR132 BEST1 KIF1B TNFRSF9 FZD5 TNFSF15 SLC4A4 CSF1 EIF2AK2 HIF1A CCL7 C3AR1 IL1A ICOSLG PTGER4 IL12B TIMP1 PDPN TLR3 GABBR1 CCL22 NMUR1 IRAK2 GCH1 ATP2C1 IL18RAP PTGIR EDN1 SRI IL18R1 SLC31A1 TLR1 TACR3 IL1B SLC31A2 LCK RASGRP1 P2RX7 KCNJ2 PTGER2 RGS16 SERPINE1 CHST2 SELL P2RX4 SLC7A1 SLC11A2 CLEC5A CCL17 CD48 CD70 ATP2B1 LYN OSM NFKBIA NAMPT CALCRL KCNA3 CXCL9 PTAFR PVR OLR1 SELENOS PCDH7 CXCL8 MET IL18 CCL2 RTP4 MMP14 F3 ITGB8 CDKN1A LPAR1 SGMS2 LY6E LIF TACR1 BST2 HRH1 EBI3 AHR CCR7 CCL24 LDLR TNFSF9 ATP2A2 IL15 ADGRE1 GPC3 IL10 HPN SPHK1 OPRK1 SCARF1 ACVR2A ROS1 NFKB1 IL15RA BDKRB1 CD40 KLF6 ABCA1 IRF7 NLRP3 IL6 GNA15 NDP MYC NOD2 MEP1A PLAUR APLNR CD69 IFITM1 P2RY2 CCL20 PDE4B OSMR IL7R SEMA4D NMI IRF1 ADM CCRL2

Column: Table2.XLSX-Additional_File_Table_S2_50_Hal-Unnamed_32
Caption: Click here for additional data file
Genes (200): GNMT ABCC2 HSD11B1 CAT ALDH9A1 CCL25 AP4B1 CYP26A1 GSTM4 ACOX1 SLC35B1 CBR1 ADH5 PINK1 FETUB AQP9 F11 MAN1A1 GCLC ADH7 CES1 TAT MTHFD1 GSS HES6 ADH1C ELOVL5 GSTA3 PTGR1 IDH1 TMEM97 ENPEP VTN ABCC3 TNFRSF1A SLC6A12 ID2 ACO2 SMOX IGFBP4 TDO2 FABP1 IRF8 ESR1 NQO1 DDAH2 SHMT2 ETS2 CDO1 FBP1 UGDH G6PC1 ENTPD5 GART UPB1 PGD FAS DDT ACOX2 EPHX1 ATP2A2 MT2A HACL1 ABHD6 PTS CYB5A ARG1 GSTT2 RBP4 CYP2S1 NDRG2 DHRS7 CYP2E1 ABCD2 GCH1 ASL NPC1 TPST1 ETFDH ACP1 NINJ1 CROT CFB AOX1 AKR1C2 AKR1C3 SPINT2 ALAS1 DCXR LPIN2 BPHL PLG SERPINE1 ITIH1 BLVRB LONP1 ATOH8 ACP2 ITIH4 SSR3 IGFBP1 SERPINA6 F10 HPRT1 MPP2 NMT1 MBL2 SAR1B GSR BCAR1 PC RAP1GAP APOE POR FMO3 TTPA MCCC2 SLC46A3 RETSAT FMO1 CSAD GABARAPL1 PYCR1 GCKR ALDH2 ACOX3 GCNT2 ARG2 TKFC ANGPTL3 PDK4 HSD17B2 COMT DHRS1 PGRMC1 SLC35D1 ARPP19 DHPS FAH PDLIM5 CNDP2 PTGDS SLC6A6 HNF4A ALDH3A1 CYP1A1 CD36 TMEM176B EPHA2 SLC12A4 PAPSS2 CYP27A1 ECH1 GAD1 CDA PTGES3 CYFIP2 SERTAD1 CRP CYP2J2 KYNU DDC PPARD MAOA TGFB2 PEMT LEAP2 SLC1A5 CYP1A2 TYR XDH AHCY KARS1 ACSM1 TMBIM6 CYP4F2 HGFAC CYP17A1 MARCHF6 PSMB10 HMOX1 UPP1 VNN1 CASP6 REG1A GSTO1 FBLN1 HRG CA2 IL1R1 SLC22A1 CYP2C18 JUP PTGES LCAT BCAT1 NFS1 IGF1 PROS1 PMM1

Column: Table2.XLSX-Additional_File_Table_S2_50_Hal-Unnamed_33
Caption: Click here for additional data file
Genes (157): ALDOA S100A10 SMS ACOT8 CRYZ ADSL HSD17B4 DHCR24 ECI1 SDHA MAOA ADH1C ECHS1 ECH1 FABP2 ACOX1 ACADS ACADVL AADAT GAPDHS ELOVL5 ECI2 HADH NBN ALDH1A1 G0S2 ACSM3 MGLL AQP7 ALDH9A1 DECR1 REEP6 ACSL1 LGALS1 ACAA1 ALDH3A2 ACADM LTC4S CEL HSDL2 GLUL CRAT SDHD OSTC HIBCH BCKDHB CPT2 YWHAH PTS HSD17B7 HSP90AA1 IL4I1 VNN1 HAO2 AOC3 PRDX6 GPD2 IDH3B ACSL5 PDHB ALDH3A1 CA6 HADHB GCDH PPARA ALAD RETSAT HSD17B10 APEX1 ACADL DLD GPD1 KMT5A UBE2L6 SLC22A5 ACO2 RAP1GDS1 NCAPH2 GSTZ1 PCBD1 MDH2 SDHC EPHX1 IDH1 PSME1 ADH7 NTHL1 FH ACSL4 ODC1 MIF SUCLG1 FABP1 ERP29 TDO2 RDH16 HCCS BMPR1B BLVRA ME1 LDHA RDH11 ACAT2 CYP4A11 FASN CYP4A22 MDH1 ACSS1 FMO1 SERINC1 GABARAPL1 UROS CBR1 HMGCL TP53INP2 HSPH1 ACOT2 MCEE CPT1A AUH MLYCD METAP1 ADIPOR2 PDHA1 HPGD IDI1 EHHADH CIDEA PTPRG MIX23 ETFDH CD36 ENO2 SUCLG2 INMT ACAA2 CYP1A1 DLST UROD NSDHL SUCLA2 ENO3 D2HGDH CA4 CBR3 GRHPR HMGCS2 H2AZ1 BPHL GAD2 UGDH CD1D HMGCS1 IDH3G CA2 HSD17B11 CPOX

Column: Table2.XLSX-Additional_File_Table_S2_50_Hal-Unnamed_34
Caption: Click here for additional data file
Genes (200): SLC25A5 GPX4 GRPEL1 GLUD1 ATP6V0E1 NDUFS7 CPT1A ECHS1 IMMT RHOT2 ATP5F1D MTRF1 NDUFS4 SLC25A20 MTX2 COX7B NDUFA3 TOMM70 COX5A COX15 CASP7 ATP5F1C NDUFB8 VDAC1 ACADSB COX6B1 SDHB HCCS COX7A2L ACAA2 IDH3B CYC1 MGST3 ATP6V1G1 COX6A1 NDUFS1 RETSAT ATP5F1B DLAT PDP1 POR TIMM17A NDUFB4 NDUFA9 NDUFS2 OGDH VDAC2 UQCRC2 ATP6V1F TIMM13 NDUFB6 SURF1 NDUFS3 PDHB NDUFA5 DLD MDH1 NDUFS8 AFG3L2 COX5B MDH2 LDHB PHB2 PRDX3 SDHD ATP5MF MTRR PDK4 UQCRFS1 ATP6V1E1 MRPL15 BAX SLC25A6 ATP6V1C1 MRPL34 MRPS11 PHYH VDAC3 NDUFC2 DLST CYCS ABCB7 ATP5PD ACADVL FDX1 UQCR11 GPI NDUFV1 CS SLC25A11 NDUFB5 MRPS30 ATP1B1 TOMM22 MRPS12 MPC1 COX7C COX8A ATP5PF ACAA1 MRPS15 HADHA DECR1 ATP6AP1 ATP5ME ATP5MC1 ACO2 NDUFS6 NDUFC1 TIMM50 OAT FXN NDUFA6 ATP6V1D COX10 LDHA NDUFB3 PDHA1 ETFDH ECI1 OXA1L MRPL35 ACADM PDHX COX7A2 GOT2 HADHB SUCLG1 SUPV3L1 MRPL11 NDUFB2 MRPS22 ISCU UQCRH HSPA9 NDUFA1 SUCLA2 NDUFA2 SLC25A4 IDH3G COX6C AIFM1 ATP5MC3 ALDH6A1 ATP5MC2 TIMM9 NDUFB7 IDH3A OPA1 ATP6V1H CYB5R3 UQCRC1 NDUFA8 ATP5F1E ATP5MG HTRA2 NDUFA7 COX11 ECH1 SLC25A12 NDUFV2 UQCR10 FH SDHC SLC25A3 BCKDHA SDHA ALAS1 COXFA4 ACAT1 UQCRQ NQO2 NNT ETFA POLR2F TIMM8B COX17 ATP6V0B TIMM10 PMPCA BDH2 ATP5F1A NDUFB1 IDH2 ETFB ATP6V0C CYB5A NDUFAB1 UQCRB COX4I1 LRPPRC TCIRG1 HSD17B10 ATP5PO IDH1 ATP5PB RHOT1 MFN2 ISCA1 MAOB

Column: Table2.XLSX-Additional_File_Table_S2_50_Hal-Unnamed_35
Caption: Click here for additional data file
Genes (200): B4GALT2 SRD5A3 GAPDHS GMPPA GPC3 SDC1 DSC2 PAXIP1 ANGPTL4 ABCB6 HDLBP B3GNT3 PPIA SLC25A13 GLCE ZNF292 IGFBP3 PC SAP30 BPNT1 SLC37A4 B4GALT4 PYGL ARTN ME2 ADORA2B CHST6 EXT2 POLR3K LHX9 SPAG4 MIF ANKZF1 CHST4 MDH1 HK2 CENPA XYLT2 EXT1 IRS2 MXI1 GALK1 NDUFV3 SLC35A3 FAM162A HS6ST2 HOMER1 LDHC GNE SDC2 FBP2 TFF3 TXN SLC25A10 NANP PYGB HAX1 SDC3 CD44 COL5A1 QSOX1 KIF2A CTH IER3 HSPA5 ENO2 ECD CITED2 CLN6 TGFA MDH2 PGK1 B4GALT1 P4HA1 SOX9 TKTL1 VLDLR AK3 KIF20A PGAM1 VEGFA ALDH9A1 B4GALT7 SLC16A3 GUSB COG2 PRPS1 PPP2CB GLRX LDHA TPI1 EFNA3 RBCK1 ALDH7A1 NOL3 NSDHL ISG20 CXCR4 CHPF2 HMMR GFPT1 TPBG DLD RRAGD CASP6 AGRN CYB5A ANG CHST1 CAPN5 PAM GALE AURKA ALDOB KDELR3 GOT1 PGAM2 CDK1 LHPP CACNA1H CLDN3 GYS1 MIOX TGFBI RARS1 EGLN3 PLOD2 GPC4 PFKFB1 DDIT4 DPYSL4 GYS2 GAL3ST1 BIK TALDO1 PGM2 GCLC MERTK STC1 CHPF DCN CHST12 DEPDC1 ARPP19 AK4 GMPPB SDHC PLOD1 EGFR MED24 STC2 ENO1 GFUS FUT8 PMM2 CHST2 B3GAT3 UGP2 PFKP FKBP4 GNPDA1 GPR87 STMN1 AKR1A1 ALG1 NT5E PKM MPI B3GALT6 PHKA2 ELF3 COPB2 CLDN9 IL13RA1 RPE TPST1 PDK3 GOT2 ME1 MET IDUA P4HA2 PKP2 ALDOA AGL LCT GALK2 HS2ST1 B3GAT1 SOD1 ERO1A NDST3 IDH1 PGLS PSMC4 G6PD PPFIA4 VCAN GPC1 NASP

Column: Table2.XLSX-Additional_File_Table_S2_50_Hal-Unnamed_36
Caption: Click here for additional data file
Genes (49): TXNRD2 SCAF4 PRDX4 ERCC2 LAMTOR5 SELENOS LSP1 MGST1 MBP IPCEF1 PRDX1 PFKP GCLC GPX3 HHEX NDUFS2 PDLIM1 PRNP PTPA NDUFA6 SOD2 STK25 CAT ABCC1 ATOX1 SBNO2 PRDX2 GLRX OXSR1 MSRA FES TXNRD1 SRXN1 NQO1 CDKN2D JUNB HMOX2 GSR SOD1 GPX4 GCLM MPO FTL TXN EGLN2 NDUFB4 GLRX2 G6PD PRDX6

Column: Table2.XLSX-Additional_File_Table_S2_50_Hal-Unnamed_37
Caption: Click here for additional data file
Genes (199): HBEGF TRAFD1 ABCC5 PHLDA3 TNFSF9 STEAP3 TAX1BP3 WRAP73 DGKA CCND2 MDM2 KRT17 VWA5A MXD1 HSPA4L PTPRE BMP2 EI24 NUDT15 FGF13 DDIT4 SERTAD3 EPHX1 HMOX1 NUPR1 PMM1 LIF ALOX15B PCNA TRIB3 HRAS TP63 FAS HDAC3 DCXR EPS8L2 JUN SFN PPM1D MAPKAPK3 WWP1 CD82 NOL8 TCN2 KIF13B NDRG1 PROCR TM4SF1 BAK1 RXRA ISCU BLCAP IL1A ZBTB16 ZFP36L1 UPP1 SOCS1 CTSF BAIAP2 TRAF4 CDH13 PRMT2 SAT1 TOB1 RAP2B ADA PLXNB2 ABAT LDHB CDK5R1 KLF4 MKNK2 OSGIN1 CCP110 RALGDS CLCA2 STOM RGS16 EPHA2 ST14 CDKN2A SESN1 SP1 PIDD1 TGFB1 SLC7A11 SDC1 F2R FUCA1 RB1 FOXO3 MXD4 PERP PLK3 TCHH APAF1 JAG2 IER5 BTG2 ANKRA2 RNF19B DDB2 ZNF365 S100A4 RRP8 SLC3A2 CYFIP2 RPS27L RPL36 CSRNP2 TPRKB SPHK1 RETSAT CCNG1 HINT1 GADD45A TGFA ABHD4 CEBPA GPX2 IP6K2 INHBB IFI30 ELP1 SERPINB5 SLC19A2 TM7SF3 VAMP8 RRAD TXNIP FDXR POM121 IER3 CCNK FOS XPC PLK2 CDKN2AIP RAD9A TSPYL2 BAX S100A10 PRKAB1 AK1 GLS2 FBXW7 SLC35D1 RPS12 IRAK1 H2AJ TNNI1 NHLH2 VDR ERCC5 RCHY1 TP53 PPP1R15A FAM162A CGRRF1 ATF3 TSC22D1 PDGFA DRAM1 CASP1 GM2A DEF6 NINJ1 CDKN1A CTSD BTG1 KLK8 ITGB4 POLH SEC61A1 NOTCH1 CCND3 RHBDF2 PTPN14 IRAG2 DDIT3 RPL18 TRIAP1 DNTTIP2 TPD52L1 CDKN2B RACK1 HEXIM1 ACVR1B RAB40C H1-2 TAP1 RAD51C ZMAT3 CD81 COQ8A APP PITPNC1 H2AC25 AEN

Column: Table2.XLSX-Additional_File_Table_S2_50_Hal-Unnamed_38
Caption: Click here for additional data file
Genes (158): CHKA H2AX PRPF3 ENO2 NR4A1 PARP2 ASNS EIF5 STARD3 HSPA13 CNP C4BPB ATP6V1C1 PLCL1 CDC34 AGO2 TAP1 FEN1 STIP1 CDKN2B SLC6A12 SPR TYRO3 BCL2L11 POLR2H MARK2 IL6ST FURIN ICAM1 MMP14 TACR3 TGFBRAP1 CDC5L SLC25A4 STK25 PDAP1 BSG RPN1 CCND3 RAB27A KCNH2 FOSB NPTXR NXF1 POLE3 PDLIM3 CYP1A1 PRKACA SLC6A8 TFRC GRPEL1 CHRNA5 FMO1 EIF2S3 SIGMAR1 DGAT1 GAL GRINA RASGRP1 DNAJA1 TUBA4A NUP58 CLTB MAOA ATP6V1F HYAL2 NPTX2 BTG3 CXCL2 AQP3 FKBP4 RXRB GCH1 ARRB2 CCK LHX2 CTSV BID MGAT1 IRF1 CCNE1 COL2A1 DLG4 KLHDC3 PPIF ONECUT1 EPCAM GPX3 RFC4 PRKCD CASP3 NKX2-5 UROD CDKN1C GLS E2F5 ATF3 BTG2 SHOX2 PSMC3 AP2S1 IL6 OLFM1 ACAA1 EPHX1 CA2 CEBPG APOM POLG2 BTG1 CDO1 PPT1 LYN BAK1 DNAJB1 PPP1R2 DDX21 ABCB1 HMOX1 IGFBP2 CYB5B CYB5R1 CLCN2 RET JUNB NAT1 CREG1 SOD2 HNRNPU MSX1 PTPRD NFKBIA CDK2 ALAS1 FGF18 AMD1 MRPL23 RHOB HLA-F SQSTM1 MAPK8IP2 HTR7 HSPA2 PPAT RRAD NTRK3 ALDOA SULT1A1 TCHH BMP2 TMBIM6 TARS1 GGH SELENOW TST WIZ YKT6 FOS

Column: Table2.XLSX-Additional_File_Table_S2_50_Hal-Unnamed_39
Caption: Click here for additional data file
Genes (144): AMPH GJA1 ARHGEF9 SCAF8 CDK13 PPARG ABCC1 YTHDC1 ZMIZ1 ADGRL2 CACNA1A PIK3CD HAS2 PIAS3 DMAC2L SIPA1L1 MIOS ATP2B4 DDAH1 NOTCH2 SMAD7 DYRK1A INSIG1 MTA1 DAB2 TJP1 NFIB MMP16 TOGARAM1 MT1E SERPINE1 CAV1 PLPP3 IGF1R MET ICA1 GCNT1 RND3 CELF2 EFEMP1 SNAI2 SPOP PIK3R3 NEK7 BMPR1A CDC42BPA SCHIP1 PTEN MAGI2 SMAD3 SDC2 DBP APBB2 MAP2K5 PRDM2 GRK5 RGS4 RUNX1 PRKAR2B ITGB3 KALRN MAPK14 CCN1 NFKB1 INPP4B PLCB4 PMP22 WDR37 IRS1 COL11A1 LPAR1 MGLL ATRX SCN8A TGFBR3 SYNE1 ATP2C1 VAV2 ANXA4 DUSP1 PTPRM NIPBL FHL2 ANXA2 FYN PEX14 LDLR PTPN21 NRP1 LTBP1 KCNMA1 AKT3 VLDLR COL1A2 SYNJ2 CDKN1B NR3C1 RBPMS PDGFRB IGFBP5 SLC7A1 RXRA ATXN1 ATRN CITED2 MRPS31 PRKCE SFMBT1 BHLHE40 ADD3 MYC PRKCA ID1 RASA2 MGMT ADORA2B PDLIM5 DLG1 ATP2B1 SRI COL3A1 CAP2 FBLN5 TENT4A MAP1B PTGFR AGGF1 ERBB2 DLC1 F3 KIT SLC67A1 FZD2 BDNF TGFBR2 CDON PHF3 COL5A2 TFPI COL1A1 NR1D2 BCKDHB LAMC1 ACVR2A

Column: Table2.XLSX-Additional_File_Table_S2_50_Hal-Unnamed_40
Caption: Click here for additional data file
Genes (36): JAG1 LRPAP1 KCNJ8 LPL CCND2 VEGFA LUM THBD COL3A1 TNFRSF21 APOH PTK2 PF4 PRG2 PGLYRP1 STC1 OLR1 VTN PDGFA SPP1 POSTN MSX1 FGFR1 S100A4 TIMP1 VCAN NRP1 CXCL6 SERPINA5 VAV2 JAG2 COL5A2 FSTL1 APP SLCO2A1 ITGAV

Column: Table2.XLSX-Additional_File_Table_S2_50_Hal-Unnamed_41
Caption: Click here for additional data file
Genes (198): HDGF ALAD MOSPD1 CAST KAT2B ENDOD1 UBAC1 RHD RBM38 PIGQ RAD23A PGLS DCUN1D1 NFE2 BPGM CIRSR RCL1 MAP2K3 SPTB LRP10 NEK7 ADD2 ACSL6 ABCG2 CTNS LMO2 PRDX2 UCP2 RNF19A USP15 NARF FBXO9 EIF2AK1 EPB42 RIOK3 KDM7A LPIN2 PDZK1IP1 ADIPOR1 BSG BTRC SLC4A1 UROS EPOR KHNYN AGPAT4 FOXJ2 P4HA2 CPOX PC XPO7 MGST3 SPTA1 TSPAN5 HEBP1 ATP6V0A1 TRIM58 NFE2L1 RANBP10 ALAS2 PSMD9 GLRX5 CCND3 CTSE MFHAS1 H1-0 SDCBP MARK3 SLC7A11 FOXO3 TRIM10 YPEL5 TAL1 CDC27 H4C3 C3 NUDT4 DMTN GCLC ASNS FECH VEZF1 SLC30A10 TFRC SLC30A1 LAMP2 GDE1 MARCHF2 CA2 IGSF3 DAAM1 ACKR1 TMCC2 ICAM4 ISCA1 RAP1GAP EPB41 HTATIP2 HBZ KLF1 PPP2R5B KEL E2F2 OSBP2 CCDC28A FTCD AQP3 HAGH RBM5 BLVRB FN3K ERMAP TENT5C BACH1 ELL2 TYR HBB ADD1 MYL4 RHAG NNT CLIC2 SLC2A1 XK HBQ1 FBXO34 GYPB SLC6A8 ARL2BP SELENBP1 TMEM9B ATG4A TSPO2 CAT ACP5 NR3C1 NCOA4 KLF3 ABCB6 BTG2 BMP2K EZH1 ALDH1L1 RHCE OPTN HMBS MARCHF8 HTRA2 UROD SLC66A2 PPOX SIDT2 TCEA1 MBOAT2 ARHGEF12 SNCA BNIP3L FBXO7 SLC6A9 GAPVD1 SLC11A2 HBD GYPA GYPE BLVRA CA1 ALDH6A1 SLC22A4 GCLM SEC14L1 AHSP TOP1 DCAF10 RNF123 GMPS MINPP1 BCAM CLCN3 CDR2 SLC25A37 SLC25A38 TRAK2 TNS1 PICALM ANK1 CTSB GATA1 DCAF11 MKRN1 SYNJ1 SLC10A3 MPP1 SMOX MXI1 TFDP2 MOCOS GYPC TNRC6B

Column: Table2.XLSX-Additional_File_Table_S2_50_Hal-Unnamed_42
Caption: Click here for additional data file
Genes (138): F13B TMPRSS6 C1QA CFH PROZ VWF F12 GSN SERPINA1 APOC3 FYN CSRP1 APOA1 MASP2 C3 KLKB1 CFI ADAM9 C8B C9 F2 RABIF CLU DUSP6 CTSE C8A MEP1A ITGA2 LTA4H HNF4A CPQ TIMP3 F3 S100A13 LAMP2 MMP7 ISCU SERPINC1 CRIP2 FN1 CTSB GP1BA F11 PROC C8G HMGCS2 SERPINE1 ANXA1 MMP14 MST1 OLR1 C2 CPB2 BMP1 LEFTY2 SH2B2 ARF4 TF MBL2 CTSK FBN1 GDA PLAU C1R WDR1 APOC2 DUSP14 CTSO USP11 COMP THBD PRSS23 SERPINB2 APOC1 TFPI2 CFB PF4 ACOX2 PREP RGN A2M SIRT2 CPN1 HRG DCT CTSH CFD RAPGEF3 HTRA1 MMP3 PDGFB F10 MMP10 DPP4 PECAM1 FURIN SERPING1 MMP9 CASP9 ITIH1 THBS1 LGMN S100A1 MMP15 MAFF MMP11 PLAT MMP8 P2RY1 F9 MSRB2 HPN ITGB3 CTSV CAPN5 FGA TIMP1 MMP1 LRP1 KLK8 ANG PEF1 FGG KLF7 SPARC MMP2 PLG F2RL2 RAC1 PROS1 F8 GNG12 CAPN2 C1S GP9 CD9 PLEK GNB2

Column: Table2.XLSX-Additional_File_Table_S2_50_Hal-Unnamed_43
Caption: Click here for additional data file
Genes (199): IL10RA PHLDA1 SMPDL3A AHNAK IKZF4 IL3RA PLPP1 CCND3 ALCAM CAPG RNH1 GPR65 DRC1 AHR SH3BGRL2 GPR83 TWSG1 CDCP1 CKAP4 EEF1AKMT1 SPRY4 UCK2 TNFRSF1B HIPK2 TGM2 IL1R2 TTC39B NOP2 CAPN3 SLC1A5 GALM PRAF2 CD79B SERPINC1 PUS1 PTGER2 PLIN2 PTRH2 MYO1E ARL4A FURIN RHOB RRAGD IL2RA TNFRSF8 ITGAV ETFBKMT XBP1 HUWE1 TNFRSF21 TNFRSF9 S100A1 PRNP CD83 PRKCH SPRED2 NFKBIZ CCR4 GPX4 TNFRSF4 P4HA1 BCL2L1 PTCH1 PLAGL1 GSTO1 GADD45B ENPP1 IGF1R GABARAPL1 LTB IL18R1 SLC39A8 ODC1 ICOS F2RL2 CSF1 MXD1 TNFRSF18 RHOH AMACR TLR7 PNP CA2 GLIPR2 CTSZ UMPS TRAF1 TIAM1 CDC6 BATF CISH MAFF PDCD2L RABGAP1L IL2RB PIM1 IRF4 LIF HOPX COL6A1 SNX14 CCNE1 AHCY TNFSF10 RORA ITIH5 NDRG1 POU2F1 PLSCR1 CD86 EMP1 IL4R BHLHE40 SYT11 SWAP70 IL10 ETV4 IRF6 NFIL3 SOCS2 CYFIP1 CD81 RGS16 ST3GAL4 IFITM3 MYO1C FLT3LG CSF2 APLP1 CASP3 NCOA3 CTLA4 LCLAT1 BCL2 SERPINB6 ANXA4 KLF6 MUC1 ADAM19 ECM1 IL33R LRIG1 IGF2R PLEC IL13 PTH1R CDC42SE2 CST7 CD44 NT5E SELL MAP6 CDKN1C DENND5A ITGAE HK2 SLC2A3 IFNGR1 GATA1 LRRC8C GUCY1B1 WLS HYCC2 MAP3K8 MYC COCH ITGA6 TNFSF11 EOMES P2RX4 NCS1 PHTF2 DHRS3 CD48 SYNGR2 BMPR2 PENK SNX9 BMP2 SLC29A2 FAH IKZF2 SPP1 MAPKAPK2 FGL2 AGER DCPS IRF8 BATF3 NRP1 SOCS1 SHE GBP4 CXCL10 CCND2 SCN9A ENO3 SELP ABCB1

Column: Table2.XLSX-Additional_File_Table_S2_50_Hal-Unnamed_44
Caption: Click here for additional data file
Genes (112): ABCD2 DIO1 SLC27A2 ABCA8 SLC67A1 PECR SLC29A1 RXRA HSD17B4 AKR1D1 NUDT12 LIPE NR1H4 CYP46A1 AMACR HSD17B6 PFKM SLC23A1 PIPOX CYP27A1 IDI1 ABCA3 EPHX2 SOD1 NR1I2 MLYCD IDH1 GNMT NR0B2 PEX19 ABCA4 SLC35B2 BBOX1 PXMP2 ACSL1 ABCD1 NEDD4 CH25H ATXN1 HSD17B11 GSTK1 APOA1 SCP2 PEX7 RETSAT SLCO1A2 TFCP2L1 ABCA2 GC NR3C2 ABCA9 SULT1B1 ALDH9A1 PEX6 PEX11A PEX12 CYP39A1 PRDX5 HSD3B1 ABCD3 ALDH8A1 SLC27A5 AGXT LONP2 PAOX CAT SERPINA6 AR SOAT2 PEX1 ISOC1 DHCR24 DIO2 HSD3B7 PEX16 RBP1 BMP6 ALDH1A1 HAO1 CROT FADS1 FADS2 OPTN SULT2B1 HACL1 FDXR ACSL5 NPC1 PNPLA8 ABCA5 EFHC1 PEX11G TTR LCK RXRG GCLM ABCA1 PEX13 GNPAT ABCG4 IDH2 CYP8B1 ABCG8 CYP7A1 KLF1 PHYH PEX26 SLC23A2 AQP9 BCAR3 CYP7B1 ABCA6

Column: Table2.XLSX-Additional_File_Table_S2_50_Hal-Unnamed_45
Caption: Click here for additional data file
Genes (104): PRDX1 FADS1 ABCC5 SLC25A17 ABCD2 SLC25A19 ACAA1 ABCB9 SLC35B2 IDH1 SLC25A4 ERCC1 ATXN1 ALDH9A1 ECH1 FIS1 PEX13 CEL TTR CLN8 TSPO ACSL5 STS SMARCC1 CTBP1 ISOC1 HAO2 CTPS1 CLN6 LONP2 SLC27A2 DHCR24 PEX11A ACOT8 DLG4 SCP2 ABCD1 ABCC8 IDE CRAT SERPINA6 ERCC3 SULT2B1 CRABP1 UGT2B17 CDK7 PEX5 ABCB1 PEX2 TOP2A RXRG DIO1 ABCD3 ESR2 BCL10 CNBP ACSL4 SCGB1A1 ELOVL5 ALB SOD2 SIAH1 ACOX1 PEX6 PEX14 YWHAH ITGB1BP1 ABCB4 ECI2 FDPS SLC23A2 IDH2 ALDH1A1 VPS4B GNPAT ACSL1 RETSAT EHHADH HSD17B11 DHRS3 CACNA1B SOD1 NR1I2 SEMA3C HSD3B7 HRAS GSTK1 NUDT19 IDI1 CAT PEX11B CADM1 EPHX2 MVP RDH11 PRDX5 CRABP2 FABP6 MLYCD MSH2 PABPC1 HSD11B2 HMGCL HSD17B4

Column: Table2.XLSX-Additional_File_Table_S2_50_Hal-Unnamed_46
Caption: Click here for additional data file
Genes (200): FLNA ELF4 MRPL3 IRF7 CD40LG ST8SIA4 CCR5 GPR65 GLMN MAP4K1 RARS1 CD8B HDAC9 TIMP1 RIPK2 RPL3L MTIF2 ACHE EIF3D TRAT1 IKBKB CCL4 IL16 HCLS1 ZAP70 ITGB2 NCF4 ABCE1 INHBB STAT4 IFNG CCL11 IFNGR1 HLA-DRA FAS IL11 IL12B CD28 NCR1 EGFR IL2RG CDKN2A CD3D RPL39 TNF SPI1 IL15 LCK JAK2 EIF3A HLA-G IL9 CAPG FCGR2B TLR2 DARS1 CD4 MMP9 LY86 IL2 IRF8 EIF4G3 CXCR3 PF4 CD40 IL12A EIF3J IL4 TLR6 CCL5 IL10 CD3E GZMA LYN PRKCB ACVR2A CCR1 GCNT1 CXCL9 FYB1 CCL22 HLA-DMB SRGN FGR EIF5A PRF1 PTPN6 IFNGR2 CD7 GALNT1 BCL10 ICAM1 PRKCG PTPRC LCP2 ETS1 KRT1 ABI1 CD86 LTB IL6 UBE2D1 IL7 HLA-DMA ITK INHBA CXCL13 MBL2 MAP3K7 CD8A STAT1 WARS1 CFP BCL3 CCL13 HLA-DOB CD80 IL12RB1 DEGS1 CD247 APBB1 SOCS1 NLRP3 TGFB1 ICOSLG NPM1 TGFB2 LIF HLA-DOA NCK1 B2M THY1 DYRK3 SIT1 CCR2 IGSF6 C2 TAPBP TAP2 TRAF2 IRF4 CARTPT CSF1 CD1D F2 CCL7 CTSS UBE2N ITGAL AARS1 CD79A ELANE HLA-DQA1 HIF1A CD96 EREG RPS9 IFNAR2 GZMB CCND2 WAS CCL2 AKT1 TLR1 BRCA1 TLR3 IL18 SOCS5 IL18RAP TPD52 PSMB10 LY75 CD3G CRTAM IL27RA CD2 IL1B CD47 STAB1 CCL19 RPL9 GBP2 IL13 BCAT1 HLA-A NOS2 CCND3 IL4R CSK IL2RB TAP1 IL2RA KLRD1 HLA-E FASLG RPS3A NME1 RPS19 CD74 F2R

Column: Table2.XLSX-Additional_File_Table_S2_50_Hal-Unnamed_47
Caption: Click here for additional data file
Genes (135): CCT6B DPEP3 VDAC3 PHKG2 PCSK1N CLGN IFT88 CRISP2 GSTM3 HTR5A TNP2 SCG3 CLPB DMRT1 TSN NCAPH SIRT1 PIAS2 CLVS1 PRM2 NAA11 CCNA1 ZNRF4 EZH2 MAP7 RPL39L TKTL1 TCP11 CFTR IDE TOPBP1 HSPA2 H1-6 CNIH2 POMC CCNB2 ZC3H14 KIF2C PARP2 STAM2 ACKR5 IL12RB2 SYCP1 TNNI3 ACTL7B RFC4 NPHP1 AGFG1 DNAJB8 DDX25 DDX4 AKAP4 SEPTIN4 STRBP ADAD1 ELOVL3 SHE GSG1 HSPA1L PGS1 CHRM4 SNAP91 BRAF SCG5 GAPDHS TUBA3C NEK2 PSMG1 TTK MAST2 NOS1 HOXB1 DMC1 MTOR HSPA4L NF2 CSNK2A2 JAM3 BUB1 ADCYAP1 LPIN1 LDHC MTNR1A GAD1 CHFR TNP1 RAD17 PACRG DCC TSSK2 GFI1 CST8 ACRV1 COIL ODF1 YBX2 PRKAR2A IP6K1 PAPOLB SPMAP2 NEFH SLC12A2 ACE IL13RA2 HBZ DBF4 MLLT10 ADAM2 PCSK4 SPATA6 TULP2 ARL4A ACRBP NPY5R CDK1 PDHA2 ZPBP PGK2 TLE4 SLC2A5 GMCL1 OAZ3 TEKT2 CAMK4 ART3 GRM8 MLF1 ALOX15 AURKA CDKN3 MEP1B ZC2HC1C PEBP1 TALDO1 PHF7

Column: Table2.XLSX-Additional_File_Table_S2_50_Hal-Unnamed_48
Caption: Click here for additional data file
Genes (200): PRKG2 TPH1 TOR1AIP2 LCP1 ANGPTL4 WNT7A ITGB2 SATB1 RBM4 NIN APOD FUCA1 NGF MAP4K1 FGF9 PTPRR CLEC4A RETN GUCY1A1 EPB41L3 CFHR2 TLR8 EMP1 TSPAN13 CA2 GABRA3 DNMBP KIF5C MALL GNG11 ZNF639 F2RL1 SNAP25 HBEGF STRN BTC ETV4 CSF2RA VWA5A ETV1 SDCCAG8 PLAUR YRDC GFPT2 CCSER2 DCBLD2 ADAM8 PCP4 CPE PCSK1N ADGRA2 HSD11B1 LAT2 ANO1 GPRC5B IL7R WDR33 NAP1L2 PECAM1 CCND2 IKZF1 TNFRSF1B MMP11 BIRC3 ANXA10 JUP PTGS2 PEG3 USP12 MPZL2 TSPAN1 F13A1 MAP7 INHBA FLT4 KLF4 AKAP12 PTCD2 GADD45G DOCK2 ADAM17 ACE CTSS PSMB8 SPRY2 EREG EPHB2 HKDC1 ITGBL1 PLAU TRAF1 USH1C TNNT2 ADGRL4 TMEM158 ITGA2 MYCN GLRX IL1B LY96 SERPINA3 IL10RA AKT2 PRRX1 SNAP91 PLVAP TMEM176B HOXD11 PTBP2 BPGM NR1H4 CAB39L CBX8 CBL ZNF277 TMEM100 ST6GAL1 C3AR1 MAP3K1 TNFAIP3 SOX9 CIDEA G0S2 CCL20 CSF2 SPP1 CROT GALNT3 PLEK2 SCN1B IRF8 ETS1 RABGAP1L ALDH1A3 LAPTM5 BTBD3 H2BC3 SCG3 TRIB1 TSPAN7 PIGR NRP1 ARG1 PDCD1LG2 HDAC9 IL33 MAFB MMP9 MMP10 ALDH1A2 SEMA3B AVL9 CFH IGF2 ANKH IGFBP3 PPP1R15A ADAMDEC1 ABCB1 CMKLR1 MMD IL36R ENG CD37 ID2 RGS16 CDADC1 TFPI NR0B2 RBP4 ERO1A EVI5 SPON1 TMEM176A MTMR10 CBR4 SLPI SCG5 CXCL10 PPBP CXCR4 IL2RG KCNN4 AMMECR1 DUSP6 CFB ATG10 PLAT TRIB2 FBXO4 SPARCL1 RELN ETV5 LIF BMP2 GYPC FCER1G PRDM1 PRELID3B GPNMB

Column: Table2.XLSX-Additional_File_Table_S2_50_Hal-Unnamed_49
Caption: Click here for additional data file
Genes (200): THNSL2 IGFBP2 KRT13 SLC30A3 MEFV CD40LG KRT1 COQ8A GDNF ENTPD7 MYOT RYR2 ZC2HC1C AKR1B10 CD80 IFI44L CHST2 NR4A2 TCL1A TSHB SOX10 FGF22 CACNA1F NPHS1 EDN2 IFNG SLC12A3 ITGB1BP2 CYP39A1 TEX15 ATP6V1B1 CPB1 SERPINA10 BARD1 KLK7 KRT15 PKP1 EGF PTPRJ TGFB2 FGGY NRIP2 GPR19 TENT5C KCNN1 WNT16 CDH16 SGK1 GP1BA ITIH3 IDUA ZBTB16 IL12B ZNF112 FGFR3 UGT2B17 SCGB1A1 KLK8 NR6A1 EFHD1 CLPS SPRR3 GAMT RIBC2 PROP1 CPEB3 NOS1 TLX1 PTGFR SIDT1 CKM CALML5 NUDT11 CPA2 EPHA5 INSL5 SLC38A3 ACTC1 HNF1A EDN1 TCF7L1 TGM1 MFSD6 CAPN9 SHOX2 BTG2 SCN10A SLC16A7 KLHDC8A BMPR1B MAGIX PNMT PLAG1 CD207 NGB HSD11B2 TFAP2B CCDC106 CCR8 THRB RGS11 TG DLK2 DCC MYO15A GPRC5C KMT2D KCND1 PRKN GTF3C5 SLC6A14 NPY4R CDKAL1 STAG3 SNCB PAX4 LGALS7 FGF16 YBX2 CELSR2 ASB7 VPREB1 GP2 CNTFR CLSTN3 RYR1 CLDN8 SLC29A3 MX1 P2RX6 CCNA1 HTR1B TFF2 MYH7 CHRNG KRT4 OXT DTNB SYNPO TENM2 KCNQ2 MACROH2A2 CAMK1D TNNI3 SSTR4 KRT5 AMBN SPHK2 GPR3 ADRA2C ARHGDIG ATP4A PDE6B SNN PRODH KCNMB1 ARPP21 P2RY4 CALCB MSH5 ALOX12B PDK2 VPS50 TFCP2L1 UPK3B CACNG1 SERPINB2 PCDHB1 SLC6A3 COPZ2 IRS4 IL5 SPTBN2 COL2A1 CLDN16 PAX3 RSAD2 MAST3 EDAR CYP11B2 ABCG4 C5 LFNG BRDT MTHFR SKIL KCNE2 PDCD1 FSHB HTR1D SMPX SLC5A5 NTF3 SLC25A23 TAS2R4 YPEL1 ABCB11 GRID2 SELENOP LYPD3

Column: Table2.XLSX-Additional_File_Table_S2_50_Hal-Unnamed_50
Caption: Click here for additional data file
Genes (40): ABCC8 SEC11A SCGN PAK3 FOXA2 IAPP SYT13 SRP14 VDR PAX4 DCX PCSK1 LMO2 GCG SRPRB MAFB INS CHGA PCSK2 G6PC2 SST SPCS1 ISL1 SLC2A2 FOXO1 ELP4 GCK SRP9 NEUROD1 AKT3 STXBP1 INSM1 NKX6-1 DPP4 PAX6 PDX1 PKLR NKX2-2 HNF1A NEUROG3
